Paper: PMC8783712
Source: Rummagene, which extracts columns of genes from supplementary tables. Genes are given as human symbols even where the study used another organism, and not in the table's order.

Column: ECAM2022-5528845.nxml--Gene_name
Caption: AR and the corresponding compounds for molecular docking. The binding energy is given in **Table 4**  The docking energy results of the complex between key targets and the key compounds for TTNC in treatment with migraineHTR1AHTR2ADRD2NOS1ESR1ESR2CYP19A1AR
Genes (8): AR, CYP19A1, DRD2, ESR1, ESR2, HTR1A, HTR2A, NOS1
